Paper: PMC12066291
Gene lists read by software from the paper's tables and supplementary files (Rummagene). Names were converted to human gene symbols, whatever the organism studied; row order is not kept.

Column: Table1.xlsx-Table_S5-Unnamed_2
Genes (5): AKR1C2, DLX2, AKR1C4, HSD17B3, CYP17A1
